Gene lists read by software from the paper's tables and supplementary files (Rummagene). Names were converted to human gene symbols, whatever the organism studied; row order is not kept.

Genes (24): SCN8A, EPM2A, TSC1, ALDH7A1, STXBP1, TSC2, PNPO, NHLRC1, CLN5, PLPBP, BTD, PCDH19, SCN2A, HLCS, CLN3, KCNQ2, CDKL5, CLN6, KCNT1, SLC2A1, FOLR1, SCN1A, CACNA1A, TPP1
Column: EPI-66-1843.nxml-TABLE_1-Guardian

Paper: PMC12169405
